Paper: PMC6122335
Gene lists read by software from the paper's tables and supplementary files (Rummagene). Names were converted to human gene symbols, whatever the organism studied; row order is not kept.

Column: main.nxml--Gene
Caption: identified several mutations that to date are classified as mutations with uncertain pathogenic role (**Table 1**)  Overview on the mutations detected by NGS in tissue samples of a patients with benign peritoneal strumosisALKBRAFPIK3CAPDGFRAKITEGFRERBB2ERBB3
Genes (8): ALK, BRAF, EGFR, ERBB2, ERBB3, KIT, PDGFRA, PIK3CA
